Paper: PMC5567995
Gene lists read by software from the paper's tables and supplementary files (Rummagene). Names were converted to human gene symbols, whatever the organism studied; row order is not kept.

Column: NIHMS841824-supplement-supp_table1.xlsx-Sheet1-Unnamed_3
Caption: for proper meiotic chromosome segregation and are upregulated in both mmi1∆ and RNAi mutants (**Supplementary Table 1**)
Genes (7): MEIKIN, SGO1, RAD54B, SPO11, REC8, PSMC3IP, RAD52
